Gene lists read by software from the paper's tables and supplementary files (Rummagene). Names were converted to human gene symbols, whatever the organism studied; row order is not kept.

Genes (40): ABCB1 ABCG2 AKR1B1 ALDH1B1 ALDH2 ALPI AMY1A AMY2A CA1 CA12 CA13 CA14 CA4 CA7 CA9 CBR1 CBS CD22 CREB1 CYP1A1 CYP1B1 ELAVL3 ERAP1 FGF1 FGF2 IL2 IL6 KCND3 LGALS7 MDH1 P4HB PGF PTPRS SLC28A3 SLC5A1 SLC5A11 SLC5A2 SLC5A4 TYR VEGFA
Column: mmc1.docx-6-ALDH1A2
Caption: Multimedia component 1

Genes (40): ACE ACHE ADORA1 ADORA2B ADRA2A ADRA2C ALOX5 CA2 CASP3 CD38 CMA1 CYP19A1 DHFR ECE1 EGFR F10 FDFT1 FHIT FN1 HDAC1 HSP90AA1 IMPDH1 IMPDH2 KDM5A LARS1 LGALS1 LGALS7 MGMT MME MMP1 MMP7 NMUR2 NOX4 NQO2 PRKCA PTGS2 SLC29A1 TNF VARS1 XDH
Column: mmc1.docx-6-ABCC1
Caption: Multimedia component 1

Genes (38): ADAM17 ADORA2A ADORA3 ANPEP AURKA BTK CASP1 CASP6 CASP7 CASP8 CHEK1 CHIA CHRM1 EPHA2 EPHB4 ERAP2 ERBB2 F7 FGFR1 FUCA1 FYN GAPDH GBA1 GNRHR HCAR2 IARS1 IGFBP3 IRAK4 KCNA3 LDHB LGALS3 MAG MAP3K9 NAALAD2 NRAS OPRD1 STS TARS1
Column: mmc1.docx-6-HRAS
Caption: Multimedia component 1

Genes (7): DRD2 LGALS4 LGALS8 LGALS9 MMP8 NADK SIGMAR1
Column: mmc1.docx-6-RPS6KA3
Caption: Multimedia component 1

Genes (11): AKR1B1 EPHA2 FN1 IGFBP3 IL6 LGALS9 MMP1 PTGS2 TNF VEGFA XDH
Column: mmc1.docx-7-NHBE_cells
Caption: Multimedia component 1

Genes (10): ADRA2A CA1 CA12 CASP1 CD38 CYP19A1 HCAR2 LGALS9 MMP8 TNF
Column: mmc1.docx-7-Lung_cells
Caption: Multimedia component 1

Genes (6): ABCB1 ADRA2C CBS ECE1 LGALS1 TNF
Column: mmc1.docx-7-Pancreatic_organoids
Caption: Multimedia component 1

Genes (8): ADRA2C ALDH1A2 ECE1 LGALS1 LGALS3 MMP1 MMP7 TNF
Column: mmc1.docx-7-Colon_organoids
Caption: Multimedia component 1

Genes (7): ACHE CASP1 CASP7 ERAP2 FGF2 IGFBP3 NRAS
Column: mmc1.docx-7-Liver_organoids
Caption: Multimedia component 1

Genes (8): ABCC1 ADAM17 ANPEP CA12 CYP19A1 CYP1B1 FN1 IL6
Column: mmc1.docx-7-Cornea_organoids
Caption: Multimedia component 1

Paper: PMC9452420
